Gene lists read by software from the paper's tables and supplementary files (Rummagene). Names were converted to human gene symbols, whatever the organism studied; row order is not kept.

Genes (6): MT-ND2, MT-ND1, MT-CYB, MT-ATP6, MT-CO2, MT-ND5
Column: mv-v18-3087.nxml--Gene; mv-v18-3087.pdf-1-Gene
Caption: summarized by the MitoTool web server [24]. No other sequence containing m.3635G>A was identified (**Table 1**)  The nonsynonymous and tRNA private variants in complete mtDNA sequences with m.3635G>AMT-ND1MT-ND2MT-ND5MT-CYBMT-TCMT-ATP6MT-CO2

Paper: PMC3538042
